Paper: PMC11305260 (part 1 of 2)
Gene lists read by software from the paper's tables and supplementary files (Rummagene). Names were converted to human gene symbols, whatever the organism studied; row order is not kept.

Column: main.nxml-Table_3-Name; main.nxml-Table_3-Term
Genes (6): CLRN3 RETNLB ANO7 SLC38A4 ABCD3 MPC1

Column: mmc3.xlsx-Sheet1-Gene
Genes (2136): CLRN1 ABCD1 TRIAP1 CACNA1H SLC25A22 KCNC1 CD48 UPK2 RHBG KPNA4 ENY2 SLC60A1 CTNND1 SLC1A3 BEST4 PEX26 COX8A CACNA2D1 IMMT SLC50A1 CSE1L SLC10A6 TFR2 JPH2 COX20 MRS2 NUP98 SFXN4 TMC6 PEX19 SLC12A1 P2RY2 WASHC3 NCBP2 DUX4 GPR183 ANK3 SLC12A2 CLCN2 P2RY12 LPAR4 MAGT1 CD4 MFSD2B KCNJ10 PEX6 CLINT1 KCNC3 HTN3 PRKN NPLOC4 BCL2L1 TMEM202 FASLG SLC35G2 GPR3 SHISA9 TMEM184A TMEM91 PJVK GRIA1 TRPM1 SLC9B2 SLC45A3 ANO6 KCNH5 ADGRG2 GJD4 ZDHHC17 IPO4 NIPA1 TNPO1 GOLGA5 ATP4B NUP133 TPCN2 MPC2 STEAP3 TMEM38B TMEM9 KCNA6 TMCC3 SLC35G5 SLC17A8 S100B SLC25A36 CRYAB OST4 TMEM59L EMC3 ATP2B3 SLC38A6 SLC35F3 PEX2 ADGRE1 TMEM126B SLC25A23 GRIA3 SLC44A2 PTGER1 NCLN PKD1L2 SLC18A3 TREM2 FXYD2 SLC25A26 ABCD4 SLC31A2 ARV1 TM4SF1 FZD1 TMEM174 TAPBP MVP CXADR SLC49A4 SLC7A9 TSPAN7 CP SLC6A11 TFRC SLC28A2 SLC25A31 SLC51A SLC38A3 SLC7A14 TLR4 ZACN KCNJ9 MTCH2 TMC8 NTSR1 MKS1 CDC20 SPINT2 MS4A2 NUP85 OPRK1 SYP IL10RA ALCAM TSPAN3 KCNK15 OPRM1 CLDN16 TMX1 XKR4 AP1M1 NUP214 GSDMA OPN4 CD74 ITPR1 SLC25A18 TENM2 TMEM65 SRP9 KCND3 EHD1 GHSR HLA-DQA1 EXOC2 TRPA1 SLC12A8 SPTBN1 SEC62 TMEM119 SIRPB1 BCL2L2-PABPN1 CPNE1 TSPOAP1 HMGCR SLC22A12 MYO1C EXOC3 SLC45A1 CIB1 TMEM184B HLA-A FGF23 ATP2C1 AVPR1B NMUR1 BSCL2 IPO8 CALHM4 CDC50A CACNA1C TMEM132E POM121C WNK4 SLC9A2 AQP5 SLC25A33 GKN1 KCND1 PRR7 DNAJB14 NPAP1 POPDC1 MFSD2A PTCH1 TRAM2 SPNS3 ESYT1 CHRNA1 TAP2 EIF5A2 NKAIN3 AMIGO1 SLC29A1 SLC6A4 YIPF2 HEY1 PLSCR2 IL4R KCNIP1 ABCG5 GABRA5 SLC67A2 ASPH TMEM245 MMD2 TMEM109 LTBP1 NUP54 BCL2L11 SLC25A42 TEX14 LINGO1 SLC4A4 COX7C TAS1R2 SLURP1 EPB41 ATP1B3 CLDN19 TAS1R3 NKAIN2 KCNMA1 UNC93A PRF1 SLC6A3 LYPD6B TMEM144 TRIM72 CAMLG GJB2 SLC37A2 SLC9B1 TMEM127 ABCB4 SEC61B NOX4 ATP10A GPR155 SOAT2 SLC12A7 SNAPIN SLC5A8 KCNJ16 PLTP NPC1L1 CAMK2G CNNM1 SLC16A9 HBA1 SLC35F4 EXOC7 COX16 SPARCL1 CTIF CFTR ABCB11 NPIPA1 ADGRL2 SLC25A40 ATP5F1D KPNA6 ADORA2A GABRG2 SLC22A13 RBP2 STXBP1 SLCO6A1 SLC47A1 SDHC TMEM41B ABCA8 NRSN1 ATL2 ERLIN1 ABCB5 CLPTM1 RS1 ARRB1 MICU1 CROT KCNJ1 EVA1A TMEM175 ACKR1 DEFB103A ITGA1 ATP6V1G1 ATG3 GRM2 STAC RANBP17 TMEM14B MACF1 KCNH2 SCN5A SLC5A3 ZMPSTE24 SCAMP1 SGSM3 TMEM18 SLC52A2 SLC51B NLGN4X LMAN2 TMX3 RABGEF1 SLC35G6 TRPC3 TMEM68 SLC1A4 SLC24A4 GCGR ANO1 TMEM163 PAQR8 HTR3D ST14 CLCNKB NUP160 SLC22A16 GJB3 SLC48A1 SLC5A11 APAF1 TAP1 MIA2 SCNN1G IZUMO1 TMPRSS13 SLC18A2 SLC7A10 SLC61A1 WLS ABCF3 CUBN ORAI3 XK DDX19B SCN8A EGFR MEP1B M6PR KCNE5 KIDINS220 LNPK TMEM179B SLC35A4 TMEM218 AQP6 RHCE CALCA SEC31A SLC16A10 SLCO3A1 LETM2 GRIK5 WDR83OS SLC25A15 SLC35F5 TMC1 SLC4A1 APLNR CXorf38 CA9 VTN DTNA ANXA6 MT-CO1 DDX19A P2RX5 SLC2A4 SLC13A2 ABCE1 KCNK5 CAMP RTBDN FXYD1 SLC5A1 UPK3A PDZD8 UCP2 SPAST STIM2 TJP3 ERVW-1 PICK1 DERL1 DCD ABCB9 RAN OCA2 HTR1A TUSC3 OSTC KCNS1 SLC6A2 NTSR2 STRA6 ATP6V1B1 SLC2A12 MBOAT4 TMEM8B NR1H4 PGRMC2 BCAP31 SLC25A20 ANKRD50 TLR3 TMEM132A GGA3 MCHR1 STT3A GSG1 NOMO2 SLC35A3 TXNIP NPTN CMTM5 CACNB4 TM9SF4 TMEFF1 BCAP29 TMEM26 STX4 SLCO1B3 BPI TTYH2 GRM1 SDC4 SLC8A1 SLC47A2 TMEM170A SLC25A19 KCNK17 SLC33A1 CHRNA7 PSAP MPEG1 SLC25A30 GNGT2 IFT46 ABCB7 KLB ABCB1 BPIFB2 PIEZO2 C6 LAMP1 CAV3 HTN1 MPV17 ANO2 PRRT2 XPO5 SLC14A1 FLNA MC2R ATP5F1B LPAR2 HTR2A TMEM176A LRRC8A TSPAN18 NIPAL2 VAMP1 SLC5A12 ADAMTS4 SLC35C1 HCAR1 TMEM101 TAPBPL TRPV6 GABRB2 SLC39A4 PTPRC SLC26A2 SLC46A2 PTCH2 SCTR SLC22A3 PEX13 PERP AQP7 SLC25A27 SLC5A5 TMTC3 SNCA NECAB1 ADRA2A FXYD6 FCGR3B S100A16 SEC14L4 SLC39A9 SLC29A4 INAFM2 DCP1A GRINA DGAT1 XPO7 SLC25A45 CASC3 SLC3A1 ADGRE5 SLC25A1 SLC4A5 SLC11A2 AHCYL1 OXA1L SSTR1 TM4SF20 TRPM7 TENM1 SPINT1 DEFB103B SLC35E1 SNX3 SLC9A3 TMEM100 TSPAN15 TMEM263 SLC4A2 SLC32A1 ADIPOR2 SLC9A7 TRPC6 KCNQ3 VMA12 SLC25A5 CLN3 SLC46A3 ARRB2 IPO5 MTCH1 SLC30A8 ANO9 HAS2 PRND ADGRV1 SLC35B2 CACNB2 IL1R1 TJP1 CYSLTR1 REG3A SRP72 RANBP2 SAMM50 BRINP1 IFT88 MCOLN3 SEL1L GNAS TMEM212 OSTM1 AP4M1 PTAFR GPR108 SLC25A28 TMED9 PKD2 SLC16A3 AQP9 NPBWR2 SLC71A1 CRBN FOLR1 GSDME MFSD12 GNLY ABCC11 INSIG1 TP53 TSPO2 STOML3 CALHM3 NHERF2 SLCO2A1 ABCF1 YIPF1 CACNA1A SLC25A37 GJA8 FLT4 NOS1 PCNX2 GJA5 SLC46A1 VN1R1 GPR160 IPO11 SLC27A3 STAB1 CLDN8 SLC29A3 BECN1 SLC6A17 ADAM28 TMEM204 ADIPOR1 SLC25A38 AP4E1 ANO3 CLIC4 TECTA SYT1 RNPS1 TNFAIP2 CHRNB2 KPNA5 ATP11B MCOLN1 SLC1A1 WDR35 AAGAB GRIN2A SLC16A6 TMEM106C TMEM255B PEX1 SON CLCA2 ROMO1 CLTRN SLC2A1 PRAF2 PIRT CLEC4M NEDD4 TRAM1 NCOA7 TMED2 GPRC5C SLC34A2 SLC12A4 VAPA MS4A1 RFT1 TM4SF19 KCNQ2 TYROBP CHP1 RUSC2 RER1 XKR9 PHB1 SLC2A6 MARCHF3 CATSPERB NPHS2 MB DCT SLC39A1 CACHD1 WASHC4 SDHA FFAR1 LRP1 SLC20A1 TMEM255A SLC2A5 STARD3NL PEX7 KCNQ4 ABCA4 S100A10 HVCN1 SLC2A8 CDK1 TMPRSS2 SLC39A7 TRPM3 TMEM63B EPHB4 TRPV3 SLC17A1 TIRAP TMX2 KCNQ1 ATG2B MARCHF2 JPH3 SHISA7 SLC2A7 CMTM1 VEGFC TAS2R19 KCNH3 UGCG KCNK6 XPO1 BCL2L2 TAS1R1 SLC13A5 SYTL4 AHCTF1 STATH PACS2 TNPO2 SRD5A2 SH3GLB1 CLTCL1 SLC25A46 OPTN AIG1 ADRB2 HIP1 NPR2 CELSR1 PPIF NOX1 SLC26A8 SLC16A1 MLC1 SIAH2 EMC8 TMEM192 SCAMP4 ATP11C SLC18A1 SCARB1 APOL1 DEFB4B TNKS DNM2 CD3E CHRNG TM4SF4 SLC6A9 CD36 TMEM74 SLC28A3 NUP210 GPR39 NLGN1 CACNG1 CDH1 ATP12A KCNT1 GPR107 SLC12A3 PROKR1 HHAT BRAF CATSPER3 RYR2 SLC19A1 PORCN MAP3K12 KCNIP3 CNNM4 SORL1 RACK1 SLC35D4 CNGB3 SLC44A1 FGFR1 SLC26A6 SLC6A15 STX1A TPR PENK HEPHL1 PLN ITGB1BP1 CMTM4 SLC22A9 CACNA1F KCNJ13 CACFD1 PEX11A MARVELD3 SLC6A18 FGFRL1 SLC35G3 UPK3B ABCC1 WASHC2A SSR1 ATG14 TMEM258 MT-ATP6 CYBRD1 GRIN2C DDX39B KISS1R BACE1 KCNF1 SLC49A3 KLHL2 DUOX1 NETO1 ADAM12 ATP5MC2 SLC9A9 GPR37 TMEM201 S100A1 DPP6 TSPAN12 ATP10D CEPT1 SLC16A14 MAGOH CETP PPARA P2RX4 EIF5AL1 PSEN2 COX4I2 ANKH SLC27A5 MARCHF1 SCN4A SUN1 GLMP PDGFRL CYB561 RICTOR HTR2B VTI1B CD81 KCNJ11 DDOST CLN6 CYGB ATG2A TMEM97 KLRK1 TMCO1 KCNMB2 ATP6V1A PANX3 APP PKD1 YWHAZ ABCA12 SLC36A3 SNX27 MFN1 SLC23A3 SLC1A6 TMEM59 SLC7A7 SLC4A9 UBE2D2 MCFD2 SLC35A5 SLC35B1 GPBAR1 COX18 SLC25A14 KCNA2 NUP155 TMEM87B ANXA5 ATP6V1C2 NNAT SMIM1 HCN2 SNCG PEX14 NUP50 CLTC NIPAL4 TRPM6 KCNS2 IPO13 SLC41A1 ATP5ME TMEM181 CNGB1 SLC25A2 NGB CACNA1D IL10RB PITPNM1 TMEM150B PDIA3 RET HYOU1 AGRN EXOC6 ITM2B APBA1 KCNAB1 CALHM1 RIC3 PNN GET1 STX3 DYNC2I1 SLC9A4 ESYT3 RAMP3 KCNN4 ABCC8 LMAN1 MCUB CATSPERG GUCY2C SLC35D1 SYVN1 DRD3 SLC31A1 GOT2 PKD2L1 ITGAV ATP1B1 NEK9 IL1A CATSPER4 TMED7 SLC38A8 ATP1A2 RHBDD2 CYBB LYVE1 SLC38A12 NEK6 HSPA5 MPC1L LETM1 TRPC5 YKT6 TLR2 SLC41A3 ZFYVE16 OR51E2 RHBDD1 KDELR1 TRAM1L1 SYTL2 ACKR2 ATP5PD MMP14 GET3 EMC6 SLC9A1 ABCB10 SERINC3 STARD3 AQP11 SLC38A11 ATL1 TSPAN33 CSF1R LMBRD2 GPR161 TMEM67 INAFM1 COX5A PON1 ADRB1 TMEM139 SLC25A44 SLC35E4 SLC27A4 SLN EXOC8 IGF2R MS4A10 NOX3 TSPAN9 ATP1A3 VPS35 SLC2A9 SRP54 BASP1 SLC22A5 GABBR2 SLC16A12 PDCD1 SLC36A1 APH1A PKD1L1 SFXN2 SLC17A9 MCM3AP STT3B TMEM176B TMED1 ATP13A1 SCNN1B VCP SLC36A2 PTGER3 STX17 GLRA2 SLC30A10 GHRHR PDYN PGR RAB7A RIPK3 SSTR3 UBQLN4 TMPRSS3 SLC39A2 ADGRL4 CCNB1 FAIM2 HTR3A SLC7A2 TRPV2 AGER PXMP2 SDC1 RABAC1 ATP5PB SLC22A15 ANO4 SLC25A16 ADGRB2 SLC44A4 SLC25A24 TLR1 SLC60A2 GRAMD1B IFITM2 SLC25A11 TMEM64 CHRNA10 CLIC2 VDR AAAS VAMP3 CLRN2 CLPTM1L DLG1 KCNB1 MFN2 SLC6A12 SLC25A43 SLC7A5 PMP22 SLC9C2 SLC27A6 KCNN1 CLDN7 ATG9A KCNJ8 BDKRB2 GPR18 TMEM47 SLC38A10 MARVELD2 SLC24A2 UNC79 TTYH1 SLC35D2 ABCC5 ATP6V0A1 GOLGA7 TM6SF2 NLGN3 SIDT2 RXFP1 COX7A1 SLC5A4 SCAMP5 SLC30A6 ABCC2 OTOP1 CACNG7 ABCA1 ERLN ITGB1 SEC61G ABCD2 SLC4A3 CLIC5 ANO7 SLC34A1 CASR XKRX GJA4 ATP7A TMEM31 PLSCR1 SLC4A8 SRP14 SLC7A8 BCL2 NEK7 STIM1 MICU2 SLC35F2 ZDHHC13 BNIP3 HPCA ERLIN2 SLC23A1 ATP8A1 IRAG2 LRRK2 SFRP1 SLC71A2 FXYD3 CXCL16 C2CD2L CACNG6 DEFA1B GABRR1 PROM2 SLC15A1 SLC68A1 NR1H3 ATP13A4 VIPR1 AQP8 LRP2 SLC25A13 NPSR1 LHFPL6 STX6 OPA1 VPS26A ANO5 LYSET SLC25A17 CLDN15 CALR BST2 KPNA3 NALCN ATP6AP1 SLC25A35 SIDT1 IZUMO4 TSPAN14 SLC25A34 KL SEC61A1 ATP5MG CD151 PEX10 SLC7A1 F2RL1 ADIG HM13 SLC30A9 CLIC1 ITM2A TUBA1A ATP5PF AMFR GRAMD1A TMEM87A SLC11A1 TMEM70 HPN FXYD7 SLCO1B1 NRP2 NUP188 UCP1 CCNB2 MET SLC16A5 CLCA4 ABCG2 CRIM1 LRRC8D ABCD3 CLCN4 FSHR CLCC1 PLSCR4 IL2RB BNIP3L RHD CCDC47 RAMP2 EIF5A SLC2A10 DMXL2 ERN1 PRKCB KCNJ5 ADIPOQ TMUB1 SLC39A14 SLC4A7 SLC25A52 GGA1 KLHL3 GLRA1 TMEM208 TTYH3 COX8C KCNT2 TMEM237 TRPM4 C5AR1 CD53 COCH CDC50B IZUMO1R GPR156 SLC22A11 EI24 TMEM17 SLC16A8 COX6B2 KPNB1 UPK1A SLC30A3 SLC10A1 CLDN17 SPNS2 SLC12A6 SLIT2 TM4SF5 RBP4 TBC1D4 TRDN ITGAL DRD2 LHFPL4 LAMP2 SLC1A5 LRRC15 SLC7A13 GSG1L STX19 XKR5 SLC1A2 SLC43A1 TUBB1 SYNDIG1 AP2S1 DAD1 ATG9B SLCO5A1 SLC35A1 IPO7 ATG13 CABP1 SV2B SLC25A4 C8A PRKAA2 VMP1 INSIG2 SPNS1 TICAM2 TMEM205 TMEM242 NUP35 TMEM41A ANK2 CATSPERE CUTC SLC13A1 NOX5 DYSF ADAM10 CHRNA4 NPC2 P2RX3 RAMP1 SCNN1A ATP9A MX2 WASHC1 PLSCR3 PEX16 KCNK3 SLC22A23 ABCA10 SLC10A5 SLC5A10 TNFRSF9 WDR47 PREB ASIC5 CORIN CACNA2D3 OPN1LW HEPACAM FABP5 NUP37 NHERF1 LAPTM4B DRAM1 SLC9D1 STARD7 KCNMB1 RBM8A GSDMC TMPRSS11A IFT56 REEP1 TMEM39A IFT81 SMDT1 SLC45A4 VEZT CLDN3 SLC13A3 SLC2A14 KPNA2 NSF DDX3X CRYAA FXN CDC37 BAK1 SLC7A11 NDC1 PLP1 GPR87 C9orf85 ATG4B ABCA2 CRB1 ATP5PO TMEM160 MC4R SLC3A2 NIPAL3 CCN3 SLC40A1 CNTN2 SEC13 KIF5B KCNB2 SDHB NUP93 COX7A2 SLC16A7 ATP6V1F SLC24A5 ATP6V0A4 ATP5MC3 GRM5 SLC16A13 STING1 COX7B2 CACNG2 ABCA7 NRXN1 ATP6AP2 RHCG STIMATE CRAT SLC43A3 ESYT2 SLCO4C1 NTRK2 KCNH1 ABCA5 HEPH SLC9C1 SLC30A7 NUP43 SLC25A47 POM121 SLC8A3 DERL2 SIGMAR1 ATG5 YWHAE SLC10A7 KCND2 RNASEK CPT1A NUP58 ATG16L2 SLC26A4 CRHR1 SLC35E2B ABCC3 NPY2R STOM SLC22A14 F2R SLC38A5 UNC93B1 ERBB3 SERINC5 CXCR4 OCSTAMP CD63 CMTM7 TMEM94 UNC80 ARLN ATG101 MT-CO2 STEAP4 TSNARE1 GLE1 CLTA CNNM2 TM4SF18 CLRN3 SLC35D3 SLC44A5 SLC67A1 VAPB SLC35B3 CLDND1 NUP107 ATP8B1 GPR35 SLC16A2 EMC9 SLC26A3 SLC25A29 STRC CACNG3 ATP2B2 TMEM230 IFT74 LRRC59 ZFYVE27 GUCA1B CATSPER2 LRP4 MIGA1 AP2A2 SORT1 CACNB3 NPPC AP1B1 SLC37A3 NUP88 LRRC26 SLC29A2 IZUMO3 TMBIM6 SLC18B1 TMEM134 PGAP2 SLC43A2 CLCN1 GJB4 ERLEC1 HTR3B SLC24A3 GJC3 SLC19A2 COX4I1 KPNA1 DAG1 GRIP1 NPR1 TMEM150A BACE2 CPNE3 TMC5 GABARAP SLC66A1 ATP6V0D1 SLC15A4 TBC1D1 SLC45A2 SLC17A2 ABCF2 AP2A1 SLC66A2 VAMP2 SLC24A1 PDCD6 TMEM234 TM9SF2 C1QBP GPER1 CACNA2D2 TMEM150C FLVCR1 MRLN SCNN1D P2RY1 AHSA1 ACBD5 KCNE3 ATP5IF1 KCNJ3 SLC12A5 CIB2 HAMP ARL6IP5 CANX NCBP1 AVPR2 GLRB GRIN1 BRI3BP NUP62 GPR143 RHO ATP5F1C FXYD5 CSTB KCNA3 STRIT1 GABRA2 FLOT1 MICOS10 ITGA5 SLC26A7 SLC25A21 CACNG8 VAMP8 EMC2 NKAIN4 XKR8 SLC52A3 CLNS1A VPS13A TYRP1 SLC22A17 ORAI1 VPS26C TRPM2 GPRC6A SLC6A13 NIPA2 TMEM223 AP4S1 AKT1 IFT27 TNFSF10 ADAM11 RPN2 AQP12A NR1I2 AP4B1 CNR2 CNIH1 B2M SEC14L1 GPR139 SLC22A10 SNX17 TMEM63C EMC1 CACNA2D4 IZUMO2 AQP4 ANXA1 RHAG FLRT3 SLC6A5 DPP4 KCNS3 CLDN5 AP1G1 KCNA1 SLC8B1 STEAP2 COX15 CMKLR1 OR1E1 SHISA8 CLTB HCN4 SLC35G1 SCAMP3 MYMK FYCO1 FLNB LRRTM4 TMEM60 CALHM5 ABCG1 MACO1 KLRC4 FITM2 CYBA SRP19 SLC38A9 PGC ADAM17 ICAM1 UPK1B CCDC93 SYNJ2BP ERVFRD-1 CD14 SLC39A5 ERBB2 GABRB3 BEST2 TMEM147 SLC35E3 KCNA5 TRPC4 SLC7A4 IL1B GPR137B SLC25A6 SCN2A SLC15A2 KCNA4 NLGN2 SLC35A2 ADCYAP1R1 ITGA7 IFITM3 TRPV5 TRPM5 SLC27A2 CALHM2 AP2B1 GABRA1 MT-ATP8 EMC4 PHAX SLC25A32 TMBIM1 BSND SLC17A4 GJC1 SLC25A12 SUN2 DNM1L MYOF HBA2 TMBIM4 TMEM214 SORCS3 SLC17A7 OLFM1 DNAJB12 SLC20A2 SLC27A1 TMEM126A CD247 CHRNE TBC1D5 UFD1 MUSK SLCO4A1 KCNMB3 PANX1 PTH1R SCN4B SLC17A3 BCS1L FKBP1A CHRND VPS26B SLC6A1 MYADM SLC6A6 OMA1 DEFB1 FRMD7 CLCA1 ACBD3 HCN1 ATG4D AKAP5 AP1S1 SCAMP2 ADAMTS1 SLC7A3 BSG VANGL1 SLC35G4 SLC35F6 SLC6A8 CNIH3 RETNLB TEPSIN SLC6A16 GABRA3 ABCC9 SNX31 RALBP1 OR2AG1 OTOP2 ATP5F1A SLC30A2 NPTX1 PTPN2 DLG4 SLC2A11 GLRA3 NEMP1 TMED10 FXYD4 VPS29 SRP68 GLIPR1 CLDN1 RYR1 FFAR4 NPHS1 ATP5MF KCNJ12 TRHR TMEM187 KCNK16 SLC36A4 KCNIP2 ADGRB3 CRB2 PGAP6 TMEM165 CD274 MCTP2 ERO1A TMIE HBB LTB4R SDHD GNA11 JPH1 APBA2 SLC2A3 SLC25A51 SHISA6 CLIC3 FCGR3A FLNC SLC9A5 PLEKHF1 PANX2 NRSN2 HAS1 SLC38A4 SLC38A7 SENP2 CNGA3 XPOT PLP2 XPR1 NRP1 SLC25A10 SLC22A2 HGSNAT ATP2B1 MMD SARAF CD9 TOM1 CASQ2 NOTCH1 F3 EXOC5 PTPRN2 CATSPER1 SLC25A41 MIGA2 ATP11A GUCY2D VDAC2 KCNJ2 TMEM106A TRPM8 EMB EFCAB9 COX6A2 AQP1 SLC39A13 SLCO2B1 TRAF4 SLC4A10 MPC1 DRAM2 SEH1L LRRC8E CCDC22 SV2C CATSPERZ CD44 ATP2B4 OSBPL8 EIF4A3 ARRDC3 CAV1 FGF2 MAGI2 KCNK9 TAS2R38 HTR4 MLKL SLC41A2 EFCAB3 TRPV1 APH1B SLC2A2 ATP2C2 SLC16A4 CD2AP SORCS1 ENTREP2 NUP153 DEFA1 ATP7B SLC39A6 HTR1B SLC22A1 SLC22A7 SLC10A2 APOO SLC26A9 LHFPL5 ZDHHC9 SNCB PEX12 RETREG1 ITM2C SLC34A3 UCP3 GAP43 YIPF3 ASTN1 KCNN2 PRPH2 ATP6V1H PIEZO1 SLC22A6 GML SLC39A11 DUOX2 SLC2A13 AP2M1 ATG12 SCN9A CNTFR IFNAR1 MT-CO3 SLC44A3 CATSPERD CHRNA9 GRAMD1C MMP23B TMEM25 GJD2 C1QL2 SLC12A9 BOK CACNA1S ABCA3 HIGD2A GNRHR DCSTAMP SLC7A6 NPC1 C1QTNF9 TMEM63A PXMP4 SNAP23 RPN1 RTN1 BEST3 CHRNB1 SLC25A48 GSDMB SLC15A5 ACE2 COX5B CYB5R3 ATP6V1G3 KCNG1 OCLN SLC17A5 SLC9A6 APOA2 RXFP3 ATP6V1E1 TPCN1 TMEM106B ATP5MC1 LBP SLC39A8 PDPN AQP10 KCNV2 KCNN3 ATP13A2 CALCRL IPO9 GLP1R GRIK4 SLC30A5 GNB1 KCNG4 KCNIP4 TMEM145 ACTN2 ABCA6 STX5 SLC35H1 SCARB2 ERBB4 ATP1A1 SLC17A6 FGFR4 TMEM179 BRINP2 REG1A CTNS EMC10 SLC25A3 PEX3 CALHM6 MIA3 GJA1 CLEC12A FLVCR2 SLC10A4 SLC22A8 TMEM203 OSCP1 MAL FAM8A1 CLIC6 SLC23A2 MFSD8 XKR3 ABCC4 TYR LRRC4B SLC5A9 DMD HEY2 PARL WASHC2C LRRC55 APCS SLC38A2 ABCG8 CLDN22 SLC14A2 STEAP1 ZDHHC20 SLC26A1 CLDN4 ITGA11 MS4A14 SSR2 TMEM50A SLC5A6 ABCA9 SLC4A11 ITGBL1 SLC25A25 SLC5A2 CNGA1 NCAM1 ABCB6 SPPL2A HSP90AB1 GYPA TOMM40 CNNM3 SRC SLC10A3 NUP42 ADGRL3 TMED3 ATP6V1C1 GNB2 LETMD1 NR5A2 SNAP25 EXOC1 BEST1 GIPR NETO2 CNIH2 PSEN1 EMC7 ITGA6 SCN1A TMEM117 GJB1 SLC6A20 RAE1 TMEM178A SLC19A3 SIAH1 SLC8A2 SPRN ACIN1 SLC39A10 SLC25A39 CKAP4 TM6SF1 SDCBP SURF4 YWHAQ SLC26A5 SLC9A8 TM9SF1 NGFR SFXN1 NXF1 TMEM14C LMBRD1 DSP ABHD17A SLC30A1 LMTK1 MFSD6L KCNJ6 SLC30A4 PKD1L3 UBE2I SLC22A25 SAP18 TMEM33 SMO MTNR1A PNOC TMEM120A SNX1 ATL3 LRRC8B ANXA11 TRPC1 AGTR1 CLCN5 ABCC10 CACNG4 AGPAT3 ATP4A ATG16L1 LRRTM1 SEC61A2 PODXL OXTR ANK1 MBOAT7 XPO4 SVOPL SLC37A1 AQP3 SLC38A1 PDGFRB ADORA1 CLDN23 RCVRN IFITM1 SLC6A19 SLC6A7 CNR1 P2RX7 CLCN7 IL13RA1 GSDMD ATG7 SRRM1 PACC1 CACNA1I TMEM35A ATP2A2 S1PR1 KCNJ4 ABCB8 DERL3 SLC39A3 MMGT1 SCN2B ACOT12 SLC6A14 BAX MFSD6 SCN11A GRID1 PROM1 SLC1A7 NKAIN1 ANXA2 VPS35L OS9 DPP10 ATP6V1B2 AQP2 SLCO1A2 TMEM168 SEC63 EXOC4 SLC35B4 CCND1 CD47 NUP205 PRNP SLC26A11 DEFB4A WFS1 LRIG1 SLC28A1 LAPTM5 RANGAP1 LRRC8C SLC35F1 OSBPL5 SLC5A7 SLC39A12 TMEM14A CASQ1 SLC15A3 STBD1 SLC22A31 IFT122 MCOLN2 GJA3 MRGPRF SLCO1C1 GOPC TAS2R46 CALB2 ABCC6 ANO10 ABCG4 VAV2 GRIA2 SLC13A4 TMEM50B PIGR

Column: mmc3.xlsx-Sheet1-Ensembl
Genes (2130): NOX4 ALCAM ABCC11 TYR SLC25A51 SLC25A46 SLC25A2 BASP1 TMEM31 ATP2A2 S100A1 MYADM GABRB3 CLDN7 PROKR1 CALHM1 ABCD2 ADIPOR2 TMED2 FXYD2 CPT1A RANGAP1 EMC9 KCNT2 F3 SERINC5 TMEM14C ATG16L2 GJB4 RALBP1 HTN3 SLC16A13 EIF5AL1 TMC6 CACNA1C SLC16A4 SLC13A2 ADGRE5 CORIN SLC22A9 TRAF4 CNR1 ZDHHC17 COX6A2 SLC30A8 RANBP17 PRPH2 SLC35G3 KCNE3 ACIN1 AAAS KCNH2 ARRB2 APP CA9 GPR156 SLC38A2 WDR83OS OCLN TJP3 SLC35H1 CAV3 SLC25A21 NUP42 SLC15A2 TM6SF2 LMAN1 HEPHL1 GRIP1 FLRT3 SLC9A6 KCNK6 AKAP5 RHAG TAP1 SLC32A1 TRPM7 KCNN2 P2RY1 EMC10 LYVE1 ACKR2 EMC1 SLC4A8 BST2 TM4SF5 APBA2 TMBIM6 SLC7A9 CLCC1 ATP5PD ADIPOQ SNX27 MICU2 ATP6V1F FLNA PIEZO2 KCNK17 TMC1 EXOC3 KCNH1 AMIGO1 AP4B1 FGFR1 TMEM65 ERLIN1 NPY2R ATP5MF PGRMC2 IFT27 SLC6A13 LAMP2 OXTR SLC23A1 YIPF1 SON STOML3 ARLN PRKCB MPC2 PANX3 AVPR1B SHISA6 TNPO2 ITGBL1 CAMLG HEPH PREB SLC30A9 NRXN1 TM9SF4 SLC39A1 IL4R MFN1 PHB1 PEX6 ITGA11 SPNS3 SYTL4 MLKL SLC1A3 LTBP1 ATP6AP1 SEC61A1 VAMP3 TMC5 SFXN4 SYT1 STXBP1 MKS1 NUP160 MIA3 NECAB1 CD274 SLC24A1 SLC25A31 VCP CASQ2 MAP3K12 CASC3 TMEM212 OSTM1 MIGA1 IMMT STT3B PDGFRB ATL3 TMEM26 SLCO2B1 SCAMP3 NXF1 TM4SF18 PCNX2 CLN6 SLC35F6 CLDN16 S1PR1 AQP7 SLC25A30 SLC26A2 SLC15A5 TRPV1 NLGN1 ITGAV ATG14 TMCO1 KCNMB1 OSCP1 CLTRN TMEM59L SLURP1 SAMM50 APBA1 SLC37A2 RAMP1 SLC67A2 PXMP2 COX16 TNKS SLC25A42 ANKH YKT6 KCNA3 PEX11A OR1E1 KCND3 TAS2R19 AP4E1 ABCC8 HTR2A SLC35B2 KIF5B SLC5A6 SLC16A12 CACNG4 GNA11 SCNN1G ABCA6 P2RY2 SMO TYRP1 CCDC93 STATH FGF2 ABCB9 STX3 OPN1LW RABAC1 KCNQ2 SLC49A3 CRBN CLDN8 CLDN17 IL2RB HTR1A C1QTNF9 SPINT2 SLC26A7 TMEM242 SLC25A24 DNAJB14 CACNB3 AHCTF1 ATG5 SLC10A1 RHD SLC10A7 PKD2 CAMP RS1 ITGA1 KCNJ4 SCN2A CRHR1 UPK1B EFCAB3 EXOC2 GSDME SLC12A5 COX7B2 TMX2 SNCA KCNK15 SLC38A4 PROM1 SLC26A4 SLC28A2 VAMP1 TMEM208 SORCS3 UNC93B1 DERL3 NPIPA1 SLCO4A1 VPS35L DEFA1 CATSPERG NUP210 KCNJ6 GLRA1 ATP13A1 RCVRN TMEM214 SLCO6A1 GPR87 BCL2L1 ATG4D F2RL1 ANXA11 CNNM2 CMTM7 KCNA6 ATP5PF SLC51A LYPD6B CNR2 ICAM1 CATSPERZ ADGRL3 ITGB1 SLC22A16 PRF1 SCAMP5 SLC17A2 CIB2 SRRM1 GCGR GYPA OTOP1 CAMK2G PEX2 SLCO1B1 ATP2B3 SCAMP2 ABHD17A SLC35D4 AQP8 TSPOAP1 TMEM165 C9orf85 CETP TAS1R1 RANBP2 FOLR1 SUN1 SLC5A8 STEAP1 SLC20A1 BCAP31 TMEM187 SLC25A40 COCH MUSK MEP1B TMEM63C ATP2C2 SLC7A6 ABCB7 ADGRL4 NMUR1 LRRK2 ADGRE1 NOX1 SLC45A2 SLC13A4 PTGER3 TMED10 KCND1 OMA1 SLC25A20 TMEM94 SLC27A2 PTPRC KPNA6 AGPAT3 STAB1 MCOLN3 AP1B1 TMEM127 TSPAN7 FRMD7 TMEM67 NR1I2 WDR47 TAP2 COX7A2 AP2M1 SLC29A2 BCL2L2 ZFYVE16 SLC2A6 CLCA1 TAS2R46 RFT1 SORT1 SOAT2 WNK4 SLC25A23 CD9 ABCD3 TM4SF1 PSEN2 SLC34A1 VPS26A DSP MMP14 ITGA7 ITM2A KCNK5 TJP1 TMEM38B PMP22 GPR143 SLC8A3 ATP5IF1 GSDMB VDAC2 NEDD4 SLC25A4 FFAR4 TMEM134 PDCD6 MARCHF1 PEX26 ADAM12 CDC20 SLC17A7 LMBRD2 GLRB UBE2D2 SRD5A2 CXADR MTCH1 LTB4R SLC9D1 TMX3 HEY2 SEC14L1 TMEM258 SLC22A11 CDK1 OSTC PKD1L2 RYR1 MIA2 SEC14L4 SLC39A7 IL13RA1 MARVELD2 ANXA2 SLC22A6 CLCA4 CACNA2D2 SLC25A11 SCAMP4 UCP3 CHRNG NCOA7 GJB3 GOLGA5 ATP5MC1 ACOT12 WDR35 B2M TRIM72 MFSD6 TMC8 CHRND PTCH1 MARCHF3 TMEM174 C5AR1 PLTP RHBDD1 VMA12 UPK3A SLC38A7 SLC17A5 SLC22A15 MICU1 HTR2B LNPK NDC1 RTN1 SLC18A2 PIRT CACNB2 WASHC4 ATL1 SLC24A5 TAPBP NPC1L1 SLC4A1 LRRC8D ATP6V1C1 SLC25A22 KCNMB3 SLC14A1 IFITM3 SEC61A2 CD4 SLC39A9 NTSR2 PIGR PRKN PXMP4 SLC24A4 HTR3B BRI3BP COX5B TP53 SLC39A14 NLGN2 SLC22A5 CALCA TM4SF4 EMC8 TMEM87B PTPN2 TRAM1 ACTN2 ACBD5 SLC6A18 INAFM2 SERINC3 ATP5PB C2CD2L CALR HTR3D CUBN ANXA6 UGCG ATP2B4 SLC15A3 MMD2 CD81 SYVN1 DEFB103B RHCE TNPO1 SLC16A10 NIPA1 SNAP23 FLOT1 SLC22A17 SLC25A14 GPBAR1 ADGRL2 SLC2A14 VTI1B TMEM117 ATP5MC3 IZUMO1 SLC22A14 PKD1L1 COX4I1 GRID1 NGB VPS35 CNGB1 RETREG1 CNGA3 RIPK3 SPRN AHCYL1 DNM1L MICOS10 ESYT1 CCNB1 SCN11A LRRC8A SLC22A1 ANO7 REG1A SLC7A3 GJB2 LPAR2 PJVK CEPT1 STX1A ERLIN2 MBOAT7 PENK NCBP1 SLC6A1 WLS YWHAZ SLC10A3 DEFA1B NUP54 SLC39A10 TMEM33 PRAF2 TSPAN3 GRIA3 SLC22A2 TMEM126A ASTN1 MC4R PLSCR3 PSAP ABCF3 SLC4A2 KCNN3 KCNB2 NLGN4X EIF5A TM9SF2 FLNC SLC25A43 SLC25A45 SCN9A SLC22A7 INAFM1 IZUMO4 UBE2I SLC35E3 STX17 CDC50A SLC25A27 CD2AP IPO5 NUP155 CHRNB2 FLVCR2 SAP18 PDYN SHISA7 SLC2A8 ABCC1 BSG ATP1B1 AQP5 TMEM109 DLG4 SLC40A1 CASR SLC5A12 OXA1L TMEM106B ABCA9 CATSPERB ATG2B SLC7A2 SLC19A3 APAF1 SV2C TAS1R2 SCARB1 TMEM132A FABP5 ABCF2 FXYD6 DDX3X CD14 TTYH2 P2RX5 SIRPB1 ATP4B ADORA2A SLC35F2 SPNS1 HTR4 SV2B LMBRD1 ABCC2 GABRA3 WASHC2C NTSR1 TRPC3 GRINA SLC30A4 TNFSF10 CNGA1 TMEM223 OCSTAMP IPO8 TMEM201 AP1G1 SNCG SLC27A1 MLC1 TTYH1 ATP5MC2 HVCN1 EXOC6 KCNJ16 KCNV2 SLC39A3 ERBB3 TENM1 TRHR SEC13 SLC2A4 CNIH3 CLEC4M TMEFF1 ABCA7 SLC6A12 SLC44A5 POM121 TMEM17 VAV2 CXorf38 SDHD NUP107 XPOT DNM2 STX6 TBC1D4 IPO11 GPR161 SLCO2A1 MFSD2B EPB41 CACNA1H ATG101 PKD1 OST4 SLC35D2 PIEZO1 CACNG7 SLC5A5 SLC36A2 NUP188 KCNK9 CYSLTR1 ATP6V0A4 CABP1 VPS13A CNNM4 CACNA1D REG3A MCUB SLC44A3 KCNH3 CMKLR1 GJA3 MARCHF2 SSR1 OPA1 SLC6A11 GPRC6A ANK2 LHFPL6 BRAF TEPSIN JPH1 GLRA3 GOPC TRPV6 SLC38A11 CACNG8 VAMP2 SLC12A8 DCT GABRA1 IFT81 IL1B ANO1 CRYAB SLC8B1 SCNN1B GPR137B NCAM1 FAIM2 SLC9A5 GPR160 P2RX7 FYCO1 KCNQ1 ERVW-1 NPC1 DTNA KCNS1 RBP4 P2RX3 IRAG2 TMEM237 BNIP3 COX15 SRP14 EMC6 SLC37A1 PGAP2 SH3GLB1 RXFP3 FXYD5 SLC38A10 SLC6A8 DEFB4B ATP6AP2 NPHS2 CYBA PLEKHF1 COX5A NETO2 SLC34A2 AGER FASLG ANK1 SLC16A5 ADRB2 NUP35 SIGMAR1 VAPB DAD1 COX18 AQP1 RYR2 TSPO2 LHFPL5 ADAM28 IGF2R TMEM91 SLC9A3 DUOX2 GNRHR ADGRV1 PTH1R POPDC1 SRP72 TRPM5 TYROBP SLC35A1 ATG4B RIC3 WFS1 SLC5A3 APH1A KPNA3 TPR CLCNKB SLC35A2 EXOC1 TRPM4 KPNB1 SLC35F1 ATP8B1 ATP10D PLP2 ADGRG2 RACK1 ATP6V1B2 GNGT2 TMEM87A TENM2 LAPTM4B XKR3 SLC14A2 SLC6A3 SLC61A1 CTIF CHRNA10 TSNARE1 UFD1 OR51E2 ATP10A CRIM1 MET PRKAA2 TMEM145 MPEG1 OR2AG1 PACC1 ADAM11 ZFYVE27 SLC9A7 MX2 SLC35C1 SLC15A1 TMEM47 ABCA10 KCNK16 AQP12A ATP7A STRC ADRA2A GAP43 SLC2A13 EIF4A3 SNAPIN AP4M1 TMEM50A KISS1R IFITM2 MYO1C SLCO5A1 TMEM97 CACNA2D3 STRA6 SRP9 HIP1 SLC30A6 RICTOR ATP6V1H DDOST ABCB8 MFSD12 BECN1 TNFAIP2 KCNJ1 AQP9 TRPC6 ACE2 CATSPERE TMEM176B ABCA1 EGFR ATG9B SLC15A4 SLC38A12 DCSTAMP ST14 TMEM101 SLC66A2 PACS2 SLC12A3 FZD1 MAL SLC17A8 SLC1A2 LRRC26 SLC25A34 PLP1 KCNE5 GRM5 GLRA2 JPH2 KCNIP2 TMEM150B SURF4 GHSR SLC5A4 SLC35F4 HSP90AB1 ABCB10 TMEM179 CACNA1A TUBB1 SLC35G4 VANGL1 ADIG IFT56 SLC2A7 TMPRSS3 SLC2A9 SLC31A1 SLC25A17 TMEM8B VEGFC CLDN4 MARVELD3 SHISA9 CCN3 PDPN SEC61G TMEM41B CD53 SLCO1C1 STX5 GABRB2 SLC71A2 ORAI1 SLC10A5 SVOPL ARL6IP5 DDX19A OS9 TMEM63A SLC7A10 TMIE NPSR1 LBP XKR8 TMEM218 ITGAL NKAIN2 ATP1B3 ERVFRD-1 ATP9A CLCN7 RHCG TAPBPL SLC66A1 SLC31A2 HPN GNB2 ITGB1BP1 TMEM68 ATP13A4 CTNS APLNR AIG1 VAMP8 CCND1 CACNA1I FXYD3 SLC25A12 GPR37 SIDT2 KCNJ3 SLC30A5 NEK6 TAS2R38 ARRDC3 SLIT2 CLDN3 SLC17A9 MCFD2 ITM2B EIF5A2 KCNAB1 TMEM60 SLC30A2 TRPM8 CHRNE HCAR1 VIPR1 SLC12A7 YWHAQ LRRC59 SLC38A6 STBD1 CNNM1 SLC10A4 SCARB2 TMPRSS13 LRRC8C SLC38A3 SDHA NPAP1 SLC22A10 C8A P2RY12 MPV17 TRPV3 SLC5A1 NHERF1 CPNE3 ATP4A SLC25A5 PPIF ABCG2 CNTN2 IZUMO1R UCP2 LYSET CYBB KCNC3 NHERF2 CLCN4 ATP5PO AQP10 CLN3 CLDN23 VDR STEAP3 CALHM2 NUP133 SLC45A3 RAMP2 INSIG2 SNCB STARD3NL ATP2B2 NOTCH1 RUSC2 NUP214 TMEM205 ASPH NUP37 KLRK1 CACNA2D4 NNAT PPARA SLC9C1 TMEM192 TRPM3 SLC67A1 TMEM184B SLC25A25 ATP12A KCNQ4 TMEM245 TMEM14A LMTK1 COX8C SLC27A6 HLA-A SUN2 HTR1B FXYD7 STOM PRR7 TMEM100 CROT FAM8A1 SLC35B3 ASIC5 SLC38A1 SLC11A1 RER1 AGTR1 SLC23A2 TOM1 SLC30A7 KCNJ10 SCAMP1 GRAMD1C CTNND1 TLR1 WASHC3 SLC22A23 SLCO1A2 ATG2A EHD1 SLC39A13 HBA2 CD44 DAG1 STARD3 CLIC5 AQP2 SDCBP SLC49A4 SLC25A47 ABCC4 NUP50 MYOF SRP54 XKR9 ATP6V1G1 SLC12A9 ABCC3 HIGD2A APCS STING1 GSDMA CLIC4 NOX5 SLC25A13 NPR1 HBB FXN CFTR SFXN1 SDC1 SLC25A44 PANX1 GSG1L TNFRSF9 PODXL ANXA5 KLRC4 SLC8A2 DPP4 DEFB103A TMEM39A PEX7 GOLGA7 FGFRL1 BCL2L11 TMEM9 HTR3A VEZT GET1 RPN2 AQP3 CATSPER4 ITGA5 AAGAB MS4A2 SLC22A12 MFSD2A KCNJ5 MCOLN1 ABCG8 MS4A14 SCN8A IFNAR1 CMTM5 AHSA1 TMEM204 NEK9 CLTC TSPAN12 SLC16A8 BCS1L TPCN1 MCOLN2 CLNS1A GRIK5 SLC25A41 SLC6A16 LHFPL4 CD3E SLC29A4 PNOC LMAN2 SRC SEC61B SLC4A7 PEX13 TM4SF19 SLC25A32 IFT88 GRIN2C NCLN TRPC1 SLC45A1 SLC17A4 TMEM120A FCGR3A IFT122 NTRK2 GGA3 PARL FSHR PON1 SLC24A2 TMEM168 PANX2 SLC39A5 KCNS2 COX6B2 GIPR TMEM64 CALHM3 ADAMTS1 SLC35G5 VPS26B KCNS3 SLC71A1 LRRTM1 PRND SLC28A1 CATSPER3 SLC6A19 CACNG3 IPO9 PDGFRL SLC35D1 ADAM10 NUP58 ARV1 HYOU1 TBC1D5 PTAFR SLC36A3 STRIT1 CCDC22 CLIC2 XPO5 CLRN1 SLC26A6 ACBD3 CMTM1 BEST1 MPC1 ATP6V1G3 NR5A2 PEX16 ADAMTS4 SLC3A1 SLC19A2 ERLEC1 EXOC4 KPNA2 SENP2 IPO13 GUCA1B PKD1L3 TM6SF1 SLC6A17 NRP1 NSF SLC5A7 GUCY2D BCL2 ATP1A2 NLGN3 STARD7 GABRR1 KCNK3 EXOC5 DRD2 TMBIM1 HAMP LRRC8B GRIK4 NPC2 SNX17 SLC36A1 HEY1 ERLN TMEM150C SLCO4C1 TMPRSS11A ANO5 TMEM126B GABRA2 RABGEF1 CANX NKAIN4 LRRC4B CACNA1F DNAJB12 SLC7A8 SNX1 DPP10 MS4A10 KLB SLC25A29 SLC35G1 NUP93 NETO1 PTCH2 SARAF MACF1 SSR2 PEX14 SLC35E1 KCNA4 AQP4 KCNMA1 ATP2C1 ABCB5 PLSCR4 ATP5ME NUP62 KLHL3 COX8A SPARCL1 SLC35E4 TMEM160 TRAM2 CACFD1 BNIP3L SYNDIG1 CSTB CD74 FFAR1 SLC26A11 NIPA2 SLC35F3 SLC35A5 GNB1 CLRN2 SIAH2 SLC7A5 XK NUP153 GPR18 TMBIM4 SLC7A13 KIDINS220 TMEM181 EVA1A BACE2 PNN TMEM106A SLC43A3 KCNG1 CMTM4 HCN1 CHP1 TRPV5 SLC11A2 HLA-DQA1 KPNA1 KCNJ13 KCNJ2 SLC27A4 SLC35B1 NPHS1 SNX3 TSPAN15 SCN2B TMEM202 FXYD4 CACNG2 TUSC3 GPR3 ATG16L1 SEC62 TRIAP1 PRNP UPK3B KCNH5 SLC44A1 SLC6A9 NCBP2 ZMPSTE24 CYGB TXNIP ABCD4 ABCA3 STAC SLC36A4 SFRP1 DRD3 SLC25A26 GRIN2A SLC4A11 TPCN2 FGFR4 AVPR2 CLDN15 APOA2 PLSCR2 ACKR1 XKRX SLC12A6 SLC9A9 KCND2 HTN1 KCNMB2 NPPC SLC12A4 ATP1A1 ABCD1 NUP88 UNC80 SLC25A36 AKT1 SMDT1 KPNA4 SLC1A5 HHAT SLC16A9 ANO10 OPTN PGC XPO4 KCNJ8 TMEM14B GRIA1 ATP5MG ABCA4 SLC41A2 SLC22A8 GLMP CLCN5 BEST2 TMPRSS2 KCNJ9 GHRHR TMEM139 SLC25A1 IFT46 PEX10 SRP19 BRINP2 SLC16A14 HM13 CAV1 SLC39A8 BSND CATSPERD SLC35G2 BSCL2 SLC6A6 MFSD8 SLC2A3 OCA2 SLCO3A1 MBOAT4 TMTC3 SSTR3 ADRB1 CALCRL TMEM184A CRYAA NEK7 AP2B1 LRRC15 BOK SLC38A9 SLC10A2 GLIPR1 VTN NRSN1 PITPNM1 TREM2 ABCA8 TRPC4 PEX19 ATP6V0A1 TM4SF20 SLC13A3 SLC29A3 SLC44A2 ABCG1 NRP2 TRAM1L1 SLC7A11 TTYH3 UPK1A TFR2 LETM1 CSE1L SLC4A3 DMXL2 GJC1 TRPA1 HEPACAM TMEM163 ABCC10 TMCC3 SLC30A10 ABCB11 MC2R GPR183 FLT4 LRP1 ERBB4 SLC9B2 TMEM234 JPH3 TRPV2 SLC25A39 CLCN1 TMEM41A PERP SLC2A11 ATL2 SGSM3 TMEM179B IL10RB SLC60A1 NOS1 SLC17A6 LRP4 SLC39A2 MFSD6L GJA8 PEX1 UPK2 CNGB3 PROM2 PAQR8 ITGA6 SLC35D3 SLC35A4 SLC25A3 APH1B CALHM4 TRPM1 CD63 SLC35E2B TSPAN14 EMC2 EPHB4 ATG12 SSTR1 M6PR PDIA3 RNPS1 SPAST CD47 TSPAN33 PLN GSG1 DMD GABRA5 AP4S1 RPN1 AP1S1 SLC6A4 SLC9C2 SLC2A5 MAGOH GRM1 ADORA1 C1QL2 PDCD1 INSIG1 TMUB1 STT3A RBP2 AGRN PTPRN2 KCNG4 SLC20A2 SLC7A7 GLP1R FCGR3B UNC79 NPR2 SLC4A5 SLC17A3 SLC33A1 SCTR SDHC CHRNA1 ATP6V1B1 ZACN GPR107 TMEM132E SLC27A3 SLC2A10 NUP98 LAPTM5 GPR35 DRAM1 HCN4 DPP6 TMEM18 KCNA5 LPAR4 SLC9A8 KCNIP4 TMED9 ANO3 ANO6 CACNA2D1 PDZD8 SIDT1 SLC5A2 AQP6 SLC25A38 GLE1 LETM2 SLC37A3 SLC1A4 MIGA2 CHRNA7 RHBG CNTFR COX7C RETNLB TMEM150A SCN4A SLC12A1 CASQ1 DEFB1 GGA1 CLDN22 ABCE1 NGFR KCNJ12 TICAM2 DYNC2I1 XKR4 TRPM6 GRAMD1B PHAX TMEM263 GRM2 GRAMD1A SLC25A33 SLC35F5 ABCB1 SLC35A3 IL1R1 F2R TMX1 CALHM6 DRAM2 TIRAP ABCA12 SLC13A1 SLC46A2 ATP11B UNC93A YWHAE SLC38A8 SLC45A4 SYNJ2BP CATSPER2 ATP11A MMP23B HSPA5 ENY2 CLCN2 NPBWR2 NIPAL3 TMEM59 CACHD1 NKAIN1 MYMK SLC22A25 TSPAN18 LRRC55 SLC48A1 VN1R1 CLPTM1 CATSPER1 ENTREP2 SLCO1B3 EI24 SLC39A4 SLC25A15 GJA1 TMEM50B LRP2 FLVCR1 TMEM175 ERN1 CALB2 ABCC5 CYB5R3 SLC52A3 ABCC6 TMEM230 CD151 TMEM255B KPNA5 SEC31A AQP11 TMED7 CKAP4 TMEM178A NUP43 VAPA CRB2 CLCA2 ATP5F1B SLC12A2 SLC6A20 KCNQ3 TMED1 GPER1 DUX4 ITM2C ABCB6 CALHM5 GET3 SLC25A10 CCDC47 CLDN1 BRINP1 LAMP1 CNIH1 DEFB4A SLC27A5 ABCA5 ANKRD50 SLC9A2 SLC25A48 TECTA SLC39A11 MFN2 SYTL2 SCN4B OPRK1 TFRC SLC5A10 SLC25A35 TOMM40 SORCS1 ATP6V1E1 MRLN RAB7A LINGO1 CLIC1 TMEM119 SFXN2 KCNN1 CLEC12A SORL1 SCN1A SLC51B TRPM2 OPRM1 SYP TUBA1A S100A10 ATP5F1C SLC25A18 TAS1R3 SLC34A3 EXOC8 MVP ATP2B1 SLC29A1 CACNG6 SLC4A10 ZDHHC9 GPR139 UBQLN4 SLC46A1 VMP1 OLFM1 SLC43A2 SLC6A14 XPO1 TBC1D1 TSPAN9 RBM8A SLC39A6 SLC22A3 SLC26A8 SLN STIMATE ATP5F1D SIAH1 ANK3 SLC25A19 NUP85 IPO7 SLC1A6 KCNJ11 GKN1 SLC2A1 SLC5A9 SLC18B1 SLC8A1 PEX12 NIPAL2 SLC25A6 GJA5 KCNA1 SLC25A28 SLC16A6 MRS2 SPNS2 CLDN5 GSDMD SNAP25 SLC52A2 LRRTM4 SLC7A4 S100A16 SLC47A1 TMEM74 SLC6A5 MTCH2 MB SDHB PORCN SLC26A1 NPTX1 CLDN19 TMED3 CLTB SLC46A3 SNX31 CNIH2 KCNN4 SPINT1 SLC60A2 KLHL2 MRGPRF CLINT1 BAX ANO2 GSDMC VPS29 ROMO1 ANO9 MTNR1A SCN5A AMFR FLNB SCNN1A MMD XPO7 REEP1 ATP7B RAMP3 IZUMO2 TMEM25 CLIC3 ZDHHC20 COX4I2 KCNF1 ATG9A KCNA2 KCNIP3 SLC1A1 NR1H4 SLC25A16 STEAP4 CACNG1 CACNA1S DERL2 CDC37 ABCG5 SLC3A2 MCHR1 S100B DGAT1 GUCY2C SLC50A1 CCNB2 AP2A2 STIM2 C6 P2RX4 CXCR4 NR1H3 ABCF1 SLC5A11 POM121C SLC38A5 EMB MCTP2 TMEM255A SLC35G6 SLC25A52 DERL1 PGAP6 STX4 CDH1 FXYD1 GABBR2 NPTN FKBP1A BACE1 ATG3 NIPAL4 CYBRD1 ATP6V0D1 TLR4 SLC30A1 XKR5 KL CHRNA9 VPS26C PLSCR1 EMC4 AP2S1 HAS2 SLC22A13 ERO1A GJC3 BPI ATP6V1C2 GRIA2 CD247 NKAIN3 SEC63 ADGRB2 SLC1A7 SLC9A1 LRRC8E PSEN1 ERBB2 TMEM203 CNNM3 SLC26A5 EMC3 LETMD1 HAS1 MAGT1 XPR1 SDC4 MMGT1 CSF1R PICK1 SLC17A1 MPC1L COX20 HGSNAT RAE1 TRPC5 SRP68 ABCG4 ATP6V1A GJB1 SPPL2A RXFP1 SLC16A3 DDX39B IFITM1 CRAT GRIN1 CDC50B AP1M1 BCAP29 DDX19B TMEM35A CD48 GABARAP SLC28A3 PRRT2 SLC25A37 CACNB4 MACO1 SLC16A7 PGR TRDN SLC35B4 MCM3AP PEX3 SEH1L GPR155 SLC19A1 BCL2L2-PABPN1 GJD4 FITM2 SLC2A2 GPRC5C YIPF2 TMEM170A CYB561 CHRNA4 DCD CLPTM1L ADAM17 CIB1 RHBDD2 SLC16A1 ATP1A3 TMEM144 HCN2 TLR3 GPR39 APOO STEAP2 SMIM1 ATP8A1 SLC6A15 ANXA1 NALCN ORAI3 GPR108 RTBDN APOL1 CLTA SLC4A4 GJD2 SLC6A2 CELSR1 CPNE1 SHISA8 WASHC1 MAGI2 CLIC6 ABCC9 SLC7A14 PKD2L1 SLC6A7 TMEM176A TMEM63B DLG1 SLC47A2 HPCA CXCL16 OSBPL5 SLC7A1 CD36 BAK1 NEMP1 IPO4 HMGCR ITPR1 ATG7 CLRN3 EMC7 TMEM70 AP2A1 CHRNB1 IL1A NRSN2 TMEM147 ADGRB3 COX7A1 SLC2A12 SLC41A3 SLC26A3 SLC13A5 ANO4 SEL1L ESYT3 RHO GJA4 IL10RA KCNC1 IZUMO3 DCP1A FGF23 TLR2 CUTC TMEM106C SLC10A6 ADCYAP1R1 TEX14 GOT2 ATP13A2 NPLOC4 KCNIP1 SLC18A3 SLC22A31 CLTCL1 DYSF BEST3 KCNB1 LRIG1 RAN NUP205 SLC4A9 NOX3 STIM1 SLC30A3 EXOC7 SLC68A1 ABCB4 OTOP2 GNAS ATP11C SLC23A3 KDELR1 WASHC2A ABCA2 SCNN1D GML SLC24A3 BPIFB2 BDKRB2 HBA1 ARRB1 SLC16A2 KCNT1 PTGER1 SLC43A1 SLC44A4 SLC9B1 RET SLC9A4 IFT74 SLC18A1 GABRG2 EFCAB9 CP DUOX1 TM9SF1 SLC41A1 OPN4 RNASEK UCP1 MS4A1 OSBPL8 GNLY ATP5F1A YIPF3 BEST4 CRB1 SLC26A9 ZDHHC13 STX19 ADIPOR1 ATG13 CLDND1 C1QBP SLC39A12 SPTBN1 ESYT2
